Source: Rummagene, which extracts columns of genes from supplementary tables. Genes are given as human symbols even where the study used another organism, and not in the table's order.

Genes (9): CD274 PTPRC FTO STAT3 YTHDF3 PDK1 CD8A AKT1 GZMB
Column: mmc1.pdf-38-Name

Paper: PMC12793732
